Paper: PMC6064643
Gene lists read by software from the paper's tables and supplementary files (Rummagene). Names were converted to human gene symbols, whatever the organism studied; row order is not kept.

Column: v1.xml-Table_1-Gene
Genes (7): SPTBN1, SPTB, SPTBN2, SPTBN4, SPTAN1, SPTA1, SPTBN5
